Gene lists read by software from the paper's tables and supplementary files (Rummagene). Names were converted to human gene symbols, whatever the organism studied; row order is not kept.

Genes (5): BCOR, DNMT3A, RUNX1, TET2, TP53
Column: pone.0164370.s004.xlsx-S2_Table-Unnamed_1; pone.0164370.s004.xlsx-S2_Table-Unnamed_2
Caption: Ensembl gene and transcript IDs for the five genes selected for NGS.(XLSX)  Click here for additional data file

Paper: PMC5065168
